Paper: PMC12800059
Gene lists read by software from the paper's tables and supplementary files (Rummagene). Names were converted to human gene symbols, whatever the organism studied; row order is not kept.

Column: 41598_2025_31213_MOESM2_ESM.xlsx-Supplementary_Tabls_S1-Unnamed_8; 41598_2025_31213_MOESM3_ESM.xlsx-Supplementary_Tabls_S1-Unnamed_8; 41598_2025_31213_MOESM4_ESM.xlsx-Supplementary_Tabls_S5-Unnamed_5
Genes (214): ACTN1 ADAM10 ADGRG6 AGBL3 AGPAT5 AK2 ALPK1 AMN1 AP1M1 APBA2 APBB1 ATN1 ATP1A1 AVP B4GALNT4 BACH2 BDKRB2 BEND5 BIRC2 BMP8A BPGM C1orf159 CA6 CABIN1 CADM1 CAMK1D CBL CCR7 CD248 CD300A CD5 CFAP61 CFAP77 CHKA CHLSN CHRM3 CLCN3 CLNK CLSTN1 CMIP CNKSR2 CNN3 CPLX2 CRISPLD2 CSGALNACT1 CXADR CYFIP2 DDB2 DENND5A DGKZ DNM2 DPP4 DSC1 DUSP16 E2F8 ECHDC3 EEFSEC ENC1 EPC2 ESYT2 EZHIP FAM107B FAM117B FBLN7 FCER2 FOXP1 FYB1 G3BP2 GANAB GCNT4 GCSAM GDF10 GDI2 GLIPR1 GLIS1 GRAP2 GRIN3A GRM5 GSTM2 GTSF1L HADH HDAC4 HIVEP2 HLA-DQB1 HS2ST1 IFI16 IL13 IL36A IMMP2L IRS2 ISY1-RAB43 ITGA6 KCNJ12 KCTD12 KDM4B KIAA1549 KLF12 KLHL6 KLRD1 KRT71 LBH LCA5 LEF1 LRCH1 LRRC8D LYZ LZTS1 MAL MAML2 MAML3 MAPK14 MCTP2 ME3 MED12L MEGF11 MEIOB MFSD11 MICU3 MID1IP1 MRPS6 MTF2 MTSS1 MTUS1 MVP MYT1L N4BP2 NBEA NCAM2 NDE1 NDFIP1 NDUFV2 NFATC1 NINJ2 NOG NRCAM NRG2 OXR1 P4HTM PARP11 PCSK5 PDE8B PKIA PLCG2 PLCL1 PLEC PPARGC1A PPP1R21 PRKCA PRKCZ PRXL2C PTEN PTGFRN RBM11 RBM20 RMP64 RPA1 RREB1 RTKN2 SACK1F SCML1 SCN3B SEMA6C SEPTIN11 SERINC5 SFMBT1 SLC15A4 SLC16A10 SLC22A23 SLC25A26 SLC45A4 SMYD3 SNX9 SORCS2 SPART SPATA6L SPON1 STX16 SUFU SUN2 SUSD4 TAB1 TCF7 TEC TGFBR1 THNSL2 TMCO4 TMPRSS7 TNFSF9 TPCN2 TRIM2 TRIO TSHZ2 TTC9 TTLL1 USP20 USP3 VPS37B VSIR WDFY2 WDR64 XBP1 XPO6 ZC3H3 ZEB1 ZEB2 ZFAT ZNF148 ZNF429 ZNF492 ZNF497 ZNF506 ZNF595 ZNF704 ZSCAN18
